Source: Rummagene, which extracts columns of genes from supplementary tables. Genes are given as human symbols even where the study used another organism, and not in the table's order.

Genes (8): CD14, CD34, ANPEP, CD33, GYPA, TFRC, PTPRC, CD38
Column: 12185_2024_3815_MOESM1_ESM.docx-0-Antibody

Paper: PMC11362235
